Paper: PMC11579034
Gene lists read by software from the paper's tables and supplementary files (Rummagene). Names were converted to human gene symbols, whatever the organism studied; row order is not kept.

Column: 41419_2024_7246_MOESM2_ESM.xlsx-Table_S2-Unnamed_26; 41419_2024_7246_MOESM2_ESM.xlsx-Table_S2-Unnamed_27
Genes (370): SAFB2, PEX3, N4BP1, TRRAP, PPP2R2A, ZDHHC3, ATRX, NUP133, SORT1, TMEM220, SPIDR, ZDHHC20, RPS5, NBAS, HIF1A, CACNA2D1, SLC38A9, GPATCH1, GUCY1A2, NF2, TET3, THUMPD3, SEC23A, PPP3CB, MTMR1, PKHD1L1, SLC17A5, NEDD1, STPG2, TMEM225B, HPRT1, EYA3, PPARA, HDAC4, EPC2, COBLL1, CGAS, POLR1B, ZC3H18, WWC3, SLC41A2, AXIN1, RIMS1, TCTN2, ZNF493, COX5A, PCMT1, CRYBG1, SCAF8, PICALM, MYO1E, PDLIM3, ATM, MAN1A2, ERGIC1, STXBP5L, ERCC6L2, VEGFC, SRR, GBF1, NCOA6, MTREX, SYNRG, TTC19, BIRC6, EFL1, PKN2, SPAG9, CHD2, SKIL, SPECC1L, PIK3C2A, RESF1, PLA2G4A, DDX17, WHAMM, NSUN2, NCOA4, KCTD3, USP45, NCOA1, PLEKHH2, TTC3, CDK14, PIK3CB, POM121, PANK2, DNAAF5, PTPRT, ZNF714, DNAJC2, CNOT8, TMC5, RIN2, METTL24, FNDC3B, CNOT6L, TNS1, LIMK2, EFCAB6, CSGALNACT1, SAMTOR, USP34, ZNF808, RBM23, STON1-GTF2A1L, NDRG3, FBXL5, AMBRA1, MICU3, ARHGAP21, CDC42, PSME3IP1, ANAPC4, TMBIM4, AFMID, ZNF761, KDM8, QRICH2, PCF11, CACNA1C, PATL1, THSD7A, PPP1R7, ITSN2, SNX27, DCAF10, SLC44A4, MRPS6, MPPED2, FYB2, SFMBT1, GMPS, FGFR2, CHD9, COG5, CCDC40, COG7, UBE2D2, RNF111, IREB2, MOXD1, CREB3L2, PDS5A, UBE4B, CDC42BPA, SUMF1, RALGAPA1, CNOT10, ESYT2, PGPEP1, PLXDC2, GABRB2, TASOR, ANKRD11, RABGAP1, EXOC6B, TPM3, PLA2G4C, IPO8, DHRS12, STAT3, CCDC146, MTR, DCAF17, CLASP1, RBM25, MDM2, NFIX, PPA2, HNRNPH3, RBM6, KLK2, ULK2, INSR, PCED1B, EIF4G3, ZNF562, GOLGA5, GART, DRC8, PRELID2, ZNF585B, PPP1R13L, EPB41L5, FAT3, HERC2, SERINC3, USO1, CDK5RAP1, DMXL1, CLTC, SMTN, UBASH3B, AGFG1, ASXL1, AMZ2, UTY, GOLM2, FCHSD2, SDCCAG8, WAC, CLIP4, DDX59, IFT88, GAREM1, YAP1, AKAP9, TBC1D32, KLHL2, KIF16B, MAP4, EP300, MYO19, TSPAN2, ZFAND4, SMOC2, RRAGD, CARM1, PKD2, LYN, DDX6, PPP1R12B, GTF3C5, CBLC, UTP20, PAPSS1, AFF4, ROCK1, WDR37, SLC7A6, WASHC4, DUSP16, N4BP2L2, MAP4K5, TBC1D12, RNF19A, SLC10A7, CYRIB, RPA1, PTPN4, SMARCC1, MBTD1, ZNF280D, NUMB, NFIC, EPB41L4A, RMDN1, KDM5B, HIF3A, ZSWIM5, FER, MARCHF7, FAM151B, GSPT1, NFATC3, AGO2, UBE3C, CCDC66, SLFN5, SLF2, SLC8A1, ATPAF2, UBXN2A, PDE7B, ZNF83, RNF43, PRMT2, CCDC171, ELMOD3, CTPS1, ATG4C, GSAP, CAMK1, RPRD1B, MTSS1, SOBP, ZHX3, DHRSX, SETBP1, PSMD1, GNL3, PRKACB, LARP4B, DDI2, PRR12, MIA2, NRP2, HACL1, RGS12, NRXN1, ARL14EP, TRMT61B, ATAD2B, USP8, NBPF14, PPP5C, NSUN7, ATRNL1, ERGIC2, KAT2B, MOB1B, TCF4, ATP8B1, SFT2D2, TARS3, PABPN1, CAPRIN2, RAB29, NUP107, IPO9, AK6, MATR3, RNPC3, DOCK5, SENP2, CHN1, ATP11C, ATP9A, TAOK3, GLS, BLTP3B, PDK1, ME1, MYO9A, TGM4, SLMAP, FAM185A, ZYG11B, CCNC, HLA-B, RAB11FIP3, TRAPPC6B, ZC3H13, UHRF2, TBCEL, USP48, ELP3, DDX10, GNAZ, TET1, SEC63, EYA1, UGGT2, SLC38A1, PGM5, APPBP2, ZNF451, DDX60, TRPM6, SETD2, CEP44, ZNF236, ADGRD1, PARG, ALG8, CHD1, TK2, PLEKHA2, DNA2, RTTN, WDR7, CNOT2, EPHX2, CUL5, HOOK3, SRSF4, ATXN3, PLA2R1, SLC25A16

Column: 41419_2024_7246_MOESM2_ESM.xlsx-Table_S4-Unnamed_12
Genes (261): ZNF236, TMC5, POLR1B, ESYT2, GUCY1A2, SLC41A2, PDE7B, EXOC6B, NBAS, STAT3, NF2, PLEKHA2, ATRNL1, ZNF714, MAP4K5, PLA2G4C, ANAPC4, IPO9, RPA1, RALGAPA1, SPIDR, QRICH2, PARG, NBPF14, PKN2, DMXL1, SLC38A1, AGFG1, EPC2, TARS3, PTPN4, POM121, TNS1, SERINC3, COX5A, CACNA2D1, TRRAP, USO1, RNF111, CHD9, MBTD1, CGAS, ATP9A, NCOA6, PDLIM3, PLEKHH2, ADGRD1, AFF4, KIF16B, IREB2, EP300, DRC8, WASHC4, TMEM220, ZNF280D, NSUN7, ZNF493, SAFB2, CREB3L2, RNPC3, GAREM1, TASOR, TBCEL, PLA2R1, CARM1, PLA2G4A, UTP20, TET3, FBXL5, PIK3C2A, ELP3, MAP4, GTF3C5, FAM185A, SPECC1L, GMPS, NFATC3, PDS5A, TTC19, FAM151B, GART, ALG8, VEGFC, CNOT2, CACNA1C, UHRF2, SEC63, BIRC6, PPP3CB, TCF4, EPHX2, SNX27, CNOT6L, AK6, EYA3, EIF4G3, ULK2, SAMTOR, CLIP4, NEDD1, TRPM6, MYO9A, SORT1, METTL24, CCDC66, FCHSD2, SLMAP, DNA2, ATG4C, MTR, COBLL1, CEP44, STON1-GTF2A1L, ZDHHC20, PPP1R12B, NCOA4, FNDC3B, RNF19A, GBF1, HPRT1, SLC25A16, PKHD1L1, ATPAF2, KDM8, PKD2, SENP2, EYA1, LYN, PANK2, RMDN1, CHD2, CNOT10, IFT88, ARHGAP21, MAN1A2, GABRB2, HOOK3, DDX6, USP8, CHD1, COG7, ZNF83, CLASP1, ME1, WAC, APPBP2, ATM, GSPT1, MOXD1, DDX59, NSUN2, MTREX, UTY, PIK3CB, TRMT61B, NDRG3, UBE2D2, WHAMM, MICU3, UGGT2, ZNF451, USP48, ZSWIM5, DOCK5, RIMS1, KDM5B, SETD2, WWC3, GOLM2, RPRD1B, DDX17, DCAF17, SLFN5, PRKACB, CDK14, CYRIB, GSAP, FYB2, INSR, KCTD3, DDX60, MYO19, TBC1D32, CLTC, ZYG11B, SETBP1, ATXN3, N4BP1, SEC23A, HIF3A, USP34, PLXDC2, RBM6, TRAPPC6B, CAPRIN2, STXBP5L, MIA2, AMBRA1, ZFAND4, WDR7, UBE3C, RRAGD, HERC2, IPO8, SLC38A9, EFL1, ERCC6L2, SMARCC1, CUL5, FGFR2, ROCK1, MARCHF7, SRR, SYNRG, MOB1B, TBC1D12, DUSP16, PAPSS1, EFCAB6, PRR12, CDK5RAP1, PICALM, TGM4, SLF2, NUP133, THSD7A, ZDHHC3, SOBP, CNOT8, PPP2R2A, SLC17A5, ATP11C, TAOK3, HNRNPH3, CDC42BPA, RGS12, ZC3H13, TTC3, AKAP9, CCNC, GLS, N4BP2L2, PATL1, MYO1E, PEX3, KLHL2, NRP2, PPP1R7, HACL1, SPAG9, ATAD2B, NUMB, HIF1A, TK2, ITSN2, DDI2, DDX10, PSMD1, UBXN2A, RTTN, SDCCAG8

Column: 41419_2024_7246_MOESM2_ESM.xlsx-Table_S4-Unnamed_13
Genes (262): POLR1B, CHD9, SRR, UBE3C, ZC3H13, DDX59, ITSN2, FAM185A, DDI2, TRPM6, PANK2, ANAPC4, CHD2, PLXDC2, SLC17A5, PIK3CB, MYO9A, WASHC4, CGAS, DDX6, NSUN7, ZNF236, ZNF493, N4BP1, CLIP4, PDS5A, ALG8, AFF4, AMBRA1, SLC38A9, NBAS, UHRF2, TGM4, NCOA6, NUMB, HOOK3, PIK3C2A, NFATC3, PDLIM3, PTPN4, ZNF714, EPHX2, GUCY1A2, POM121, NRP2, PATL1, PPP1R12B, PRKACB, ATXN3, GBF1, ZDHHC20, ZSWIM5, IPO9, SYNRG, IFT88, TNS1, UBXN2A, EFL1, CNOT8, SLC25A16, CHD1, FNDC3B, USP48, COG7, ATM, MAP4K5, KCTD3, IPO8, PPP1R7, DRC8, CNOT6L, HERC2, GTF3C5, GABRB2, PLEKHH2, DDX17, UBE2D2, SAMTOR, CNOT2, KIF16B, MOXD1, ROCK1, GMPS, IREB2, MATR3, SEC23A, ZDHHC3, RPA1, GLS, COBLL1, PLEKHA2, USP34, CDC42BPA, PPP3CB, RGS12, CDK14, PLA2G4A, CACNA1C, GAREM1, USO1, STON1-GTF2A1L, TMC5, RNF111, ESYT2, UTY, PICALM, PKHD1L1, DNA2, CNOT10, WAC, SERINC3, ERCC6L2, ATAD2B, RRAGD, WDR7, TBC1D12, ATP11C, TRAPPC6B, PEX3, HPRT1, PKN2, FBXL5, STXBP5L, SEC63, TTC3, HIF1A, KDM5B, MYO1E, TRRAP, CYRIB, FAM151B, CACNA2D1, NDRG3, TK2, FCHSD2, PARG, FGFR2, HNRNPH3, ZNF451, GSPT1, LYN, CEP44, TAOK3, ATPAF2, MYO19, NSUN2, SETD2, SOBP, PAPSS1, MTREX, STAT3, NBPF14, BIRC6, CLTC, TASOR, UTP20, PPP2R2A, MICU3, ELP3, VEGFC, SMARCC1, AKAP9, WHAMM, SPECC1L, UGGT2, PSMD1, MTR, SAFB2, ATRNL1, DOCK5, HACL1, DDX60, EXOC6B, SENP2, ZNF280D, EP300, GOLM2, RNF19A, TBCEL, NCOA4, SLC38A1, TTC19, EIF4G3, AK6, QRICH2, RTTN, RALGAPA1, ZNF83, APPBP2, CARM1, RNPC3, SPAG9, TMEM220, RMDN1, KLHL2, ARHGAP21, ULK2, CCNC, SORT1, RPRD1B, ZFAND4, ATG4C, CCDC66, KDM8, TBC1D32, CREB3L2, ADGRD1, DMXL1, PDE7B, TCF4, FYB2, SDCCAG8, SLFN5, EPC2, SETBP1, PKD2, THSD7A, PRR12, CUL5, EYA3, MARCHF7, SLF2, ME1, HIF3A, EYA1, SLMAP, INSR, TET3, N4BP2L2, DCAF17, NEDD1, SLC41A2, GSAP, CAPRIN2, MOB1B, CDK5RAP1, ATP9A, NF2, CLASP1, SPIDR, MIA2, COX5A, NUP133, USP8, PLA2G4C, DDX10, SNX27, TARS3, RIMS1, RBM6, EFCAB6, TRMT61B, AGFG1, DUSP16, METTL24, GART, MBTD1, MAN1A2, PLA2R1, WWC3, ZYG11B, MAP4

Column: 41419_2024_7246_MOESM2_ESM.xlsx-Table_S8-Unnamed_1
Genes (76): RPL17, HSPD1, KRT9, RPL6, LMNA, DDX3X, MX1, RCC2, RPS8, RPS11, MYH9, LDHB, RPS6, GAPDH, RPL19, ARGLU1, RPL18, HSP90AB1, KRT10, LYAR, PGK1, ACTN4, RPS9, PPIB, KNOP1, TKT, CFL1, HSP90AA1, HNRNPH1, TOP1, RACK1, HSPA8, PKM, RPL13, HNRNPA1, RPL8, RPL7, RPL28, RPL7A, RBM25, MYH10, EIF4A1, LDHA, HSPA5, CAPZB, EEF1A1, H1-5, KRT2, RPL10, DKC1, ANXA2, NOP56, RPS3, ALDOA, DDX41, RAN, TPI1, C1orf35, ATP5F1B, RPL18A, RPL13A, ATP5F1A, ENO1, HNRNPF, RPL3, VIM, ANXA1, ABCF1, ACTN1, MTDH, CORO1C, RPS4X, DDX17, DDX5, RPL4, KRT1

Column: 41419_2024_7246_MOESM3_ESM.pdf-4-Unnamed_1
Genes (5): CDK1, CDC25C, TTK, BUB1, PLK1
